Paper: PMC11047792
Gene lists read by software from the paper's tables and supplementary files (Rummagene). Names were converted to human gene symbols, whatever the organism studied; row order is not kept.

Column: mmc5.xlsx-Sheet1-Unnamed_0
Genes (10): PRB3 BAG6 NDUFA2 C9 CENPX SEMA4D CD80 UBA7 C7 RLN2
